Paper: PMC12789045
Gene lists read by software from the paper's tables and supplementary files (Rummagene). Names were converted to human gene symbols, whatever the organism studied; row order is not kept.

Column: CAM4-15-e71526-s001.xlsx-D15_vs_D1_signif_gene_changes-D15_vs_D1_Atkins_study_data_ROSALIND_control_for_patient; CAM4-15-e71526-s001.xlsx-D15_vs_D1_signif_gene_changes-Unnamed_1
Genes (251): CD55, HLA-B, PSMB10, CD28, IL32, TNFSF13B, TNFRSF8, CXCL12, FCER1G, GZMK, ATF1, JAML, CTSS, CCL3, HLA-G, TARP, MR1, LCK, VCAM1, CYFIP2, ENTPD1, IFNGR1, JAK3, INPP5D, NFKB2, IFI27, DUSP6, RORA, STAT1, CD22, IRAK4, CYLD, C3AR1, CFD, TLR1, CD163, BIRC5, HLA-DRA, HLA-DOB, IL2RG, IRF8, VEGFC, TNFSF13, LILRB1, TNFRSF1B, PDCD1LG2, NFATC3, IL18, GZMB, CSF2RB, NOD2, LCP1, SELPLG, LY86, CD8A, CD84, TLR6, HLA-DRB3, CD53, CD74, CD274, MAP2K4, PSMB9, IL15, HLA-DQA1, CCRL2, GZMA, PSEN1, A2M, FLT3LG, TNFAIP3, HLA-DPB1, MRC1, KLRB1, LILRB2, FCGR1A, LILRA5, LY96, IL11RA, CARD9, FCGR3A, CCR1, TGFB1, MICB, CD3D, LYN, SERPING1, MAF, CLEC4A, SIGLEC1, SIGIRR, DUSP4, TAP2, CD209, CXCR6, CFB, TNFRSF11A, CXCL2, HCK, STAT2, ICOSLG, BLNK, IL15RA, CD37, HLA-DMB, TLR3, IL2RB, SELL, IL7R, BCL2, CCR2, CD27, PECAM1, IFIH1, CDK1, LILRB3, CARD11, MERTK, TAP1, IL17RA, MX1, CD96, IL18R1, GPI, SYK, ITGB2, HLA-E, MSR1, CCL2, TLR7, IRF2, CCL3L1, CD9, REPS1, APOE, C1S, TNF, IFITM1, CD48, RELB, PPARG, TNFSF12, PDGFC, NLRC5, CXCR3, ISG15, CCL8, RIPK2, CHIT1, RIGI, PTPRC, LY9, ITGAX, IL34, TXNIP, TNFRSF9, LAIR2, PIK3CG, CXCL16, ATG7, PLAU, PVR, FCGR2A, TLR4, HLA-DMA, TNFSF10, CXCL3, CSF3R, NLRP3, HLA-A, C1QB, HLA-DQB1, STAT4, TICAM2, CD68, DPP4, CD5, CLEC7A, JAK2, CASP1, ITGAL, HLA-DPA1, CR1, NCF4, CD83, CD46, ITGAM, CX3CL1, TREM2, NFKBIA, BTK, TNFSF8, NFKB1, PRF1, IL13RA1, LGALS3, POU2F2, C1R, CSF1, HLA-C, TFEB, S100B, PSMB8, CCR5, CCL4, CXCL10, CD14, CTSW, ADA, SPN, IRAK2, CD4, IRF5, CTSH, C2, IRF1, TIGIT, C3, SLAMF7, CD86, KLRC1, COLEC12, IL12RB1, IL2RA, GZMH, KLRG1, CXCL11, CYBB, EGR1, TICAM1, CD80, HAVCR2, ITK, TAPBP, LTB, IL10RA, TNFSF15, CXCL9, CMKLR1, C1QA, TLR8, CD33, CD40, ICAM2, CCL5, TNFRSF18, IL4R, CD247, TLR5, CD3E, CD180

Column: CAM4-15-e71526-s001.xlsx-D15_vs_D1_just_P_and_fold-D8_15_29_vs_D1_Atkins_study_data_ROSALIND_control_for_patient
Genes (266): CYFIP2, CD53, TLR5, ITGAX, PSMB8, CCR1, CREB5, TNFSF13, IL2RB, TNFRSF9, IRF5, HLA-DMB, ITK, C2, CXCL3, TGFB1, IL4R, CD3D, LY86, FCGR2A, COLEC12, SIGIRR, CD46, C1QB, CCR2, IL11RA, HLA-DPA1, GPI, LILRA5, CARD11, BIRC5, JAK3, CARD9, PDGFC, MRC1, NFKB2, POU2F2, HLA-DPB1, GZMH, IL17RA, CYBB, TXNIP, NOD2, SIGLEC1, FCGR3A, TICAM1, IL1RN, ATG7, HLA-DQA1, EGR1, CHUK, TNFSF10, PIK3CG, TNFSF15, CXCL2, CYLD, HLA-B, NFKB1, C1S, CD274, GZMB, INPP5D, CD209, TAPBP, PDCD1LG2, HLA-G, TREM2, BTK, CD180, ADA, STAT2, CD5, TAP1, LYN, C3AR1, MIF, CFB, IFIT1, CFD, TLR8, CCL4, TNFRSF8, HLA-C, TLR1, MAF, PSEN1, CD3E, CD86, CD27, CTSH, NCF4, LAIR2, TLR7, JAK2, CSF2RB, CXCL12, CDK1, IL15RA, MSR1, PSMB10, ENTPD1, DUSP4, TARP, TNFRSF1B, CD55, CCL3, IL12RB1, HLA-DOB, HLA-DRA, HLA-DRB3, TLR4, IL18R1, CD74, TNFSF8, CLEC4A, CD163, CD22, IL1B, CXCR6, MICB, TNFRSF10B, LGALS3, PLA2G6, MX1, IL2RA, CTSS, SYK, CXCR1, PTPRC, IL32, MAP3K1, KLRB1, HAVCR2, ICOSLG, CCRL2, PRF1, LILRB3, CD28, CD247, TNF, MFGE8, IL13RA1, CD9, RELB, GZMK, IFI27, CCL5, ETS1, CD40, JAML, CMKLR1, IL10RA, CCL2, IRF8, CD80, C1QA, DPP4, CCL3L1, KLRC1, HLA-A, C1R, CCL8, S100B, NFATC3, CCR5, TNFSF12, HLA-DQB1, TLR6, CD37, IFIH1, MERTK, LY9, RIGI, CD4, RORA, CXCL16, SLAMF7, C3, IL18, HCK, LTB, VEGFC, MAP2K4, SPN, CD14, LY96, ITGAM, IL34, PLAU, TFEB, CX3CL1, LCK, IRF2, NLRP3, ITGB2, IL15, TNFRSF18, IFITM1, TNFRSF11A, LILRB2, REPS1, CD8A, KLRG1, FCGR1A, HLA-DMA, CASP1, CSF1, IRF1, LCP1, OAS3, TNFAIP3, A2M, ATF1, VCAM1, LILRB1, CXCL11, CHIT1, HLA-E, CLEC7A, CXCL9, SERPING1, STAT1, CXCR3, IRAK4, TICAM2, ITGAL, SELPLG, SELL, CTSW, STAT4, CD96, RIPK2, IL2RG, PVR, TAP2, CD68, CD48, MR1, FLT3LG, NFKBIA, BLNK, IL7R, FCER1G, CD84, CR1, TNFSF13B, ISG15, DUSP6, APOE, ICAM2, CD33, TLR3, IRAK2, CXCL10, NLRC5, IL6R, REL, TIGIT, GZMA, PSMB9, PPARG, CSF3R, IFNGR1, BCL2, PECAM1, CD83

Column: CAM4-15-e71526-s001.xlsx-D15_vs_D1_just_P_and_fold-Unnamed_4; CAM4-15-e71526-s001.xlsx-D8_15_29_vs_D1_summ_for_Table-Unnamed_1
Genes (191): TNFRSF18, IFI27, HCK, CD80, GPI, BTK, CCL4, EGR1, CCL8, STAT4, CCR2, GZMB, ITK, TFEB, CD27, CTSS, ITGAX, CD3D, IL2RG, ITGB2, PECAM1, ETS1, IL13RA1, CLEC7A, OAS3, NOD2, CYLD, IFIT1, STAT1, GZMK, COLEC12, CSF3R, CSF1, C3AR1, NLRP3, HLA-DRB3, CXCR1, CTSW, LCP1, CD4, IL32, TNFRSF11A, APOE, DUSP6, CD74, PTPRC, HLA-A, IRF5, CD28, BCL2, LY96, CXCR3, CXCL16, CHUK, KLRB1, BLNK, TLR8, CCL3L1, HLA-E, FCER1G, CD40, HLA-DPA1, TAPBP, IFITM1, FCGR2A, NLRC5, NFATC3, PLA2G6, IL2RB, RORA, JAK2, CCL5, LILRB2, TNFAIP3, LYN, CXCL3, TAP1, GZMH, CD48, MR1, ITGAL, INPP5D, TNFSF10, IL12RB1, CREB5, TNFSF13, HLA-B, CD84, LY9, IL11RA, STAT2, MX1, IL7R, TNFRSF8, TNFRSF1B, HLA-DMB, LILRB3, IL15RA, SERPING1, LILRB1, S100B, IFIH1, MERTK, VCAM1, LTB, HLA-DRA, PSMB10, C2, CARD11, CXCL9, IL18R1, CD96, TGFB1, PDGFC, MIF, ADA, CYBB, IRF8, PVR, HLA-C, SYK, TNFSF13B, SIGIRR, CD247, TNFRSF9, TLR7, CCR5, TARP, CXCL2, CD86, MSR1, HLA-G, ISG15, SIGLEC1, LAIR2, SELL, JAML, PDCD1LG2, PIK3CG, FLT3LG, GZMA, RIGI, CCL3, ENTPD1, HLA-DPB1, PRF1, TNFRSF10B, TAP2, LY86, CCRL2, PSMB8, TNFSF12, CD274, VEGFC, LCK, IL34, SPN, IRAK4, HLA-DMA, TNFSF8, CD3E, NCF4, IRF1, CD180, MICB, TICAM2, KLRC1, CSF2RB, CD68, IL10RA, HAVCR2, CLEC4A, CD8A, LGALS3, CD5, SELPLG, TLR1, IL6R, TLR4, CTSH, IFNGR1, HLA-DOB, CD53, TLR5, NFKBIA, PSMB9, CHIT1, IL15, IL18, CXCL10, TIGIT

Column: CAM4-15-e71526-s001.xlsx-D15_vs_D1_just_P_and_fold-Unnamed_9
Genes (258): CD9, TNFRSF8, GZMB, TNFRSF18, BTK, TICAM1, GZMK, IL12RB1, IFNGR1, ADA, ATF1, LILRB1, TLR7, TLR8, C2, JAK2, C3AR1, COLEC12, IRAK4, REL, HLA-B, PECAM1, GZMA, VCAM1, TNFRSF11A, FCGR2A, ITGAL, TFEB, SELPLG, PSMB9, MR1, CCL5, LY9, NOD2, CTSW, PLAU, IL2RB, NFATC3, CXCR3, IL1RN, IL17RA, IL18, IL10RA, CCL3, IRF2, SELL, PRF1, JAK3, STAT2, IFI27, KLRG1, TAP1, SLAMF7, MX1, TAP2, ITK, NFKB2, A2M, ATG7, APOE, RIPK2, CXCL2, CLEC7A, HLA-C, CSF3R, CLEC4A, RORA, DPP4, CD80, CD163, HLA-DMB, CXCL10, CFD, TNFSF13B, C1R, GZMH, TICAM2, INPP5D, CYLD, CD3D, C3, CD86, CD53, CD247, CD3E, CCR2, IL15, CCL4, HLA-DRA, ENTPD1, MAP2K4, PVR, IL1B, VEGFC, CD180, LCK, HLA-A, IFITM1, CD46, ITGAM, CD28, DUSP4, TNF, CR1, EGR1, CD209, PIK3CG, CARD9, CD5, NLRC5, IL4R, PDCD1LG2, CXCL3, SIGIRR, MIF, HCK, IL15RA, LYN, PDGFC, NLRP3, JAML, CD83, IL7R, GPI, MAP3K1, ISG15, CYBB, LY86, CSF2RB, RIGI, PSEN1, TARP, CD8A, LTB, HLA-E, CCL2, CD4, NCF4, HLA-DQA1, POU2F2, IRF5, BCL2, BLNK, ITGB2, IL34, TNFSF13, FCGR3A, CCR5, LILRA5, LAIR2, CCR1, REPS1, SERPING1, IL18R1, HLA-DQB1, IL2RA, IL13RA1, C1QA, IL11RA, TNFRSF9, SYK, LILRB2, CD27, CYFIP2, PTPRC, C1S, TLR4, TGFB1, KLRC1, TXNIP, TNFSF10, IL2RG, IRAK2, TLR1, HLA-DRB3, TIGIT, NFKBIA, C1QB, CD48, CD96, ICAM2, HLA-DPB1, CTSS, CHIT1, MFGE8, CD74, CCL3L1, TNFSF12, CD37, CD68, CD274, CXCL9, LY96, CCL8, TNFRSF10B, MSR1, RELB, TREM2, NFKB1, LCP1, IRF1, TAPBP, STAT1, LGALS3, SIGLEC1, FCGR1A, TLR5, HLA-DMA, MAF, BIRC5, TLR6, PSMB10, HLA-DPA1, CXCL11, CD40, STAT4, S100B, PPARG, IRF8, CARD11, TNFSF15, TNFSF8, HLA-G, ITGAX, CXCL12, TNFRSF1B, CD55, CD33, CXCL16, CX3CL1, MERTK, HLA-DOB, PSMB8, DUSP6, CMKLR1, MRC1, LILRB3, FLT3LG, CCRL2, IFIH1, CFB, CTSH, CD22, CD84, CXCR6, FCER1G, SPN, TLR3, CSF1, MICB, TNFAIP3, CD14, ICOSLG, KLRB1, HAVCR2, CDK1, IL32, CASP1

Column: CAM4-15-e71526-s001.xlsx-D15_vs_D1_just_P_and_fold-Unnamed_14; CAM4-15-e71526-s001.xlsx-D8_15_29_vs_D1_summ_for_Table-Unnamed_9
Genes (209): PIK3CG, CD3E, LILRA5, FCER1G, ITK, TNFSF13B, GZMH, CD86, MR1, CCR2, PVR, SELPLG, HLA-DQB1, IL32, LAIR2, PECAM1, TNFSF13, IL2RG, TNFSF8, MRC1, TAP2, EGR1, JAML, TNFAIP3, TNF, GZMB, GPI, CXCL12, CD37, CD3D, GZMA, LILRB1, TNFRSF18, IL4R, NFKB2, IFI27, HLA-C, KLRB1, HLA-DRB3, CARD9, CCL8, IRF5, HLA-DQA1, SIGIRR, TNFSF10, IRAK2, MICB, HLA-A, HLA-DRA, CD48, TNFRSF8, IL15RA, CARD11, MSR1, FLT3LG, PSMB9, TARP, CCL5, RELB, TLR5, NCF4, CD5, CYBB, ITGAX, C1S, CSF3R, CCRL2, CD84, IRF8, CD27, DUSP6, IL12RB1, TNFRSF9, CXCL3, IRAK4, LY96, TLR7, BIRC5, CD96, LILRB3, CXCR3, CASP1, TREM2, BCL2, PTPRC, REL, CD40, KLRC1, CLEC7A, CCL3L1, SERPING1, DUSP4, STAT4, CD53, MIF, CSF1, CD4, C1QB, C3AR1, APOE, JAK2, HLA-B, IL1RN, CLEC4A, CR1, CXCL9, LCK, TIGIT, CXCL2, IL15, VCAM1, ITGB2, CD74, IL11RA, HLA-G, ITGAM, HLA-DMB, SELL, CHIT1, CCR5, BTK, PLAU, PSMB8, TICAM2, HLA-DOB, IL10RA, CFD, SIGLEC1, TNFRSF10B, GZMK, CTSH, PPARG, CD80, IFNGR1, ICOSLG, A2M, CMKLR1, MFGE8, ATG7, RORA, CD46, TICAM1, CCL3, IL18, NLRP3, C1R, PSMB10, NFKBIA, C1QA, SPN, PRF1, KLRG1, HLA-DMA, BLNK, HAVCR2, S100B, IL7R, PDGFC, IRF1, HLA-DPA1, CCR1, CXCL10, NLRC5, IL18R1, TNFSF12, FCGR1A, CTSS, CD68, TLR8, FCGR2A, NOD2, IL2RB, LYN, CXCL11, CXCL16, CXCR6, LY86, INPP5D, CCL4, NFATC3, TLR1, LGALS3, HLA-E, CD28, LTB, TFEB, CD274, CTSW, IL34, CYLD, IL13RA1, CD247, SYK, PDCD1LG2, TNFRSF1B, HCK, C2, CSF2RB, IL1B, LILRB2, MERTK, CD8A, MAP3K1, LCP1, TAP1, HLA-DPB1, ITGAL, CD14, LY9

Column: CAM4-15-e71526-s001.xlsx-D8_15_29_vs_D1_summ_for_Table-D8_15_29_vs_D1_Atkins_study_data_ROSALIND_control_for_patient
Genes (264): CD48, CTSH, CXCR3, TNFRSF10B, CD28, TNFSF13B, CD247, PDCD1LG2, CXCR6, IL18, SELL, CSF2RB, IL11RA, SIGIRR, ISG15, SPN, HLA-DQB1, IFIT1, PLA2G6, NOD2, CD83, BLNK, NFKBIA, IFI27, OAS3, BIRC5, GZMA, CYLD, MAP2K4, IL1RN, S100B, PIK3CG, CXCL10, ICOSLG, CD86, CD68, C2, CSF1, PSMB9, HLA-DPA1, CD209, MIF, IRF2, HLA-B, MR1, IL7R, ITGAX, NLRP3, FCGR3A, CD22, CXCL9, PVR, PSMB10, CHUK, PDGFC, TREM2, JAML, TNFRSF11A, ITGAM, CCR1, GZMB, LYN, A2M, STAT1, LCP1, SLAMF7, HLA-C, TNFRSF9, TNFRSF8, CSF3R, IL32, CD80, CD8A, MRC1, CFD, CD5, TARP, CD3D, ENTPD1, CD14, HLA-DRA, POU2F2, IFIH1, TNFSF15, NFKB1, DUSP6, REL, NLRC5, CCL3L1, MX1, LY86, RORA, C3AR1, PSEN1, GZMH, LILRA5, RIGI, FCER1G, PECAM1, TLR8, CCR5, IL13RA1, BTK, LY96, CARD11, CHIT1, DPP4, SELPLG, CASP1, CD163, KLRB1, CD46, LGALS3, HLA-DOB, CCL4, FCGR1A, IL17RA, PPARG, CCRL2, INPP5D, KLRC1, JAK3, ATF1, CTSS, COLEC12, GPI, TFEB, TLR3, ITK, MICB, HLA-DRB3, PTPRC, CD53, TNFSF10, TICAM1, C1QA, IRF5, DUSP4, LAIR2, IL1B, LILRB3, CD9, TLR5, IL15RA, TLR1, HLA-DQA1, VEGFC, IL6R, MAP3K1, CXCL2, NFKB2, NCF4, CLEC7A, HAVCR2, FLT3LG, CD55, CD37, EGR1, IRF8, STAT2, CCL8, CLEC4A, IL15, TICAM2, IL2RA, CX3CL1, SIGLEC1, LTB, CD84, REPS1, CMKLR1, TNFRSF1B, HLA-E, PLAU, LCK, PSMB8, C1S, JAK2, ATG7, IL2RG, RELB, CCL2, CXCR1, MFGE8, HLA-A, MAF, NFATC3, SERPING1, RIPK2, CCR2, CD180, TNFAIP3, IL4R, CCL3, FCGR2A, CXCL3, MERTK, CD96, TLR4, CTSW, CD33, LY9, CXCL16, HLA-DPB1, LILRB1, ICAM2, TNF, C1QB, CYFIP2, GZMK, ITGAL, KLRG1, BCL2, CARD9, IFNGR1, TAP2, TNFSF13, IRF1, ETS1, IL10RA, VCAM1, IL18R1, IL2RB, TGFB1, CD40, CCL5, CDK1, CXCL11, TNFSF12, MSR1, TLR6, CD4, IRAK4, IRAK2, CXCL12, ITGB2, PRF1, STAT4, IL34, C3, CREB5, C1R, HLA-DMB, CD3E, TIGIT, HLA-DMA, CR1, ADA, TAPBP, APOE, HLA-G, IFITM1, TNFRSF18, TLR7, LILRB2, SYK, TAP1, TNFSF8, CFB, IL12RB1, CYBB, TXNIP, HCK, CD27

Column: CAM4-15-e71526-s001.xlsx-D8_15_29_vs_D1_summ_for_Table-Unnamed_5
Genes (256): ITK, VEGFC, KLRG1, IL18R1, HLA-G, IRF2, REL, TAP2, CCL3L1, CD14, CHIT1, MAP3K1, ISG15, CYLD, MICB, IRF1, LILRB1, IL12RB1, HLA-DMB, MIF, CTSS, TICAM2, CLEC7A, NLRP3, NLRC5, TAP1, LY9, LGALS3, TNF, CD55, C1R, FCGR3A, TIGIT, RELB, INPP5D, HLA-DQB1, PRF1, PLAU, CD84, TLR1, CXCL12, LAIR2, CTSW, CD4, TAPBP, FCER1G, JAML, ADA, CD68, TNFSF12, RIPK2, MX1, CD9, TNFAIP3, NOD2, CD28, GZMB, IFIH1, TNFSF10, LY96, CSF1, TLR6, CD80, CD53, CCL5, TNFSF13B, IL2RA, PSEN1, KLRB1, HAVCR2, FCGR2A, HLA-DRB3, TLR5, C3AR1, CD247, C3, CXCL2, IL34, CD209, COLEC12, TLR3, LY86, PPARG, IL13RA1, CSF2RB, CD37, CCL2, ITGAM, LYN, CXCR3, CXCL10, GZMK, MFGE8, CD74, HLA-B, IRAK2, TNFRSF10B, CFB, CD96, TGFB1, TLR4, PSMB9, IL10RA, PSMB10, LTB, JAK2, HLA-DOB, SYK, CXCR6, IRF5, IL2RG, TNFSF13, STAT2, CD274, CD48, LILRB3, PIK3CG, IL32, CD40, ITGAL, CX3CL1, IFITM1, CMKLR1, JAK3, CR1, IL4R, BIRC5, PDCD1LG2, PTPRC, DUSP4, TLR8, CSF3R, APOE, CD8A, TXNIP, CASP1, SIGIRR, TNFRSF8, SELPLG, PECAM1, MRC1, CYBB, VCAM1, ATF1, NFKBIA, ENTPD1, IL11RA, ITGAX, PSMB8, CD3E, MAF, TNFRSF9, CCR2, CD5, CXCL16, IL17RA, TICAM1, REPS1, ITGB2, HLA-DPA1, FCGR1A, FLT3LG, HCK, CARD9, MAP2K4, CLEC4A, MR1, IFI27, DPP4, IRF8, KLRC1, TREM2, ATG7, TNFSF15, TNFRSF1B, IL7R, CDK1, S100B, SPN, NFKB2, LILRB2, CXCL11, CARD11, GPI, CXCL9, TARP, DUSP6, BLNK, IL18, TNFRSF18, RORA, IL15RA, CCRL2, CFD, C1QB, CD163, IL2RB, TFEB, BTK, IL15, SELL, TNFRSF11A, HLA-DMA, LCP1, STAT1, GZMA, GZMH, ICOSLG, HLA-DQA1, TNFSF8, EGR1, CD86, CD27, CXCL3, CD83, ICAM2, HLA-A, LILRA5, PDGFC, HLA-E, SIGLEC1, HLA-DRA, NFATC3, C2, CCR1, CYFIP2, TLR7, PVR, CD46, BCL2, CD22, C1S, MSR1, CTSH, CD33, NCF4, NFKB1, CCR5, C1QA, POU2F2, IRAK4, LCK, HLA-C, CCL8, IFNGR1, MERTK, STAT4, CD180, HLA-DPB1, CCL4, RIGI, SERPING1, SLAMF7, CD3D, CCL3, A2M
